Paper: PMC9312376
Gene lists read by software from the paper's tables and supplementary files (Rummagene). Names were converted to human gene symbols, whatever the organism studied; row order is not kept.

Column: Table_2.xlsx-Sheet1-sTable_2_CRISPR-Verified_Paired_DEGs
Caption: Table 1 . Then we obtained the senescence genes in the CellAge database ( **Supplementary Table 2**)  Click here for additional data file
Genes (665): AARS1 ABCE1 ACTL6A ACTR10 AFG2B AIRIM ALDOA ALG11 ALG2 ANAPC1 ANAPC10 ANAPC11 ANAPC2 ANAPC4 ANKLE2 AQR ARCN1 ARIH1 ARL2 ARMC7 ATP2A2 ATP6AP1 ATP6AP2 ATP6V0B ATP6V0C ATP6V1A ATP6V1B2 ATP6V1E1 ATP6V1F ATP6V1G1 AURKB BANF1 BIRC5 BRF1 BRF2 BUB1B BUB3 BUD31 BYSL CAPZB CARS1 CCNA2 CCNK CCT2 CCT3 CCT4 CCT5 CCT8 CDC123 CDC16 CDC20 CDC23 CDC27 CDC37 CDC45 CDC5L CDC6 CDC7 CDC73 CDCA8 CDK1 CDK7 CDK9 CDT1 CENATAC CENPK CENPN CENPW CHAF1B CHEK1 CHERP CHMP2A CHMP6 CIAO1 CKAP5 CLNS1A CLP1 CLTC CNOT3 COPA COPB1 COPB2 COPE COPG1 COPS4 COPS5 COPS6 COPZ1 CPSF1 CPSF2 CPSF3 CPSF4 CRCP CRNKL1 CSE1L CSTF3 CTCF CTDP1 CTR9 CWC22 DAD1 DARS1 DBR1 DCTN6 DDB1 DDOST DDX10 DDX18 DDX20 DDX3X DDX41 DDX42 DDX47 DDX49 DDX54 DDX55 DDX56 DHDDS DHX15 DHX16 DHX33 DHX37 DHX8 DKC1 DMAP1 DNAJC17 DNM2 DONSON DPAGT1 DTL DTYMK DUT DYNC1H1 DYNC1I2 DYNLRB1 ECD EEF1A1 EEF2 EFTUD2 EIF1AD EIF1AX EIF2B2 EIF2B3 EIF2B4 EIF2S1 EIF2S3 EIF3A EIF3B EIF3D EIF3F EIF3G EIF3I EIF4A1 EIF4A3 EIF5 EIF5A EIF6 ELL EPRS1 ERCC2 ERCC3 ERH ESPL1 ETF1 EXOSC2 EXOSC4 EXOSC6 EXOSC8 FARSB FAU FBL FBXO5 GAPDH GEMIN5 GGPS1 GGTLC2 GINS1 GINS2 GINS4 GNL2 GNL3 GPN1 GPN2 GPN3 GPS1 GSPT1 GTF2A2 GTF2B GTF2E1 GTF2E2 GTPBP4 GUK1 H2BC11 H2BC15 H3C13 HARS1 HAUS1 HAUS5 HAUS7 HCFC1 HDAC3 HEATR1 HINFP HNRNPC HNRNPK HNRNPU HSPA9 HSPD1 HSPE1 HYOU1 IARS1 IGBP1 IK ILF3 IMP3 IMP4 INTS3 INTS4 INTS9 ISCU KANSL3 KARS1 KAT8 KIF11 KIF18A KIF23 KIN KPNB1 KRR1 LARS1 LAS1L LONP1 LRR1 LSM2 LSM3 LSM4 LSM7 LSM8 LUC7L3 LYRM4 MAD2L1 MAK16 MASTL MAT2A MCM2 MCM3AP MCM5 MCM6 MCM7 MDN1 MED11 MED14 MED20 MED22 MED30 MED4 MED6 MED8 METTL16 MFAP1 MIS18A MMS22L MPHOSPH10 MTBP MYC NAA10 NAA15 NAA50 NACA NAPA NARS1 NAT10 NCAPG NCBP1 NCBP2 NDC80 NEDD1 NEDD8 NELFB NFS1 NIFK NIP7 NKAP NLE1 NOB1 NOC4L NOL10 NOL6 NOP10 NOP16 NOP56 NOP58 NPIPA5 NPLOC4 NSA2 NSF NUDT21 NUF2 NUP133 NUP160 NUP214 NUP43 NUP85 NUP88 NUP93 NUS1 NUTF2 NVL NXF1 OGT ORC6 OSGEP PABPN1 PAFAH1B1 PAK1IP1 PAM16 PCBP1 PCBP2 PCID2 PCNA PDCD11 PDCD2 PDRG1 PELP1 PES1 PFDN2 PFDN6 PHB1 PHB2 PHF5A PKMYT1 PLK1 PLK4 PMF1 PMPCA PMPCB POLA2 POLD1 POLD3 POLE POLE2 POLR1A POLR1B POLR1C POLR1F POLR2B POLR2C POLR2D POLR2E POLR2F POLR2G POLR2H POLR2I POLR2K POLR2L POLR3A POLR3B POLR3H POLR3K POP5 PPAN PPIL2 PPP1R10 PPP4C PPWD1 PRC1 PRELID1 PRIM1 PRMT1 PRMT5 PRPF19 PRPF31 PRPF38A PRPF38B PRPF4 PRPF6 PRPF8 PSMA1 PSMA2 PSMA3 PSMA4 PSMA5 PSMA6 PSMA7 PSMB1 PSMB2 PSMB3 PSMB4 PSMB5 PSMB6 PSMB7 PSMC3 PSMC4 PSMC5 PSMC6 PSMD1 PSMD11 PSMD12 PSMD13 PSMD14 PSMD2 PSMD3 PSMD4 PSMD6 PSMD7 PSMG4 PTPN23 PUF60 PWP2 RABGGTA RABGGTB RACGAP1 RAD21 RAD51 RAE1 RAN RANGAP1 RBM14 RBM17 RBM22 RBM39 RBMX RCC1 RFC2 RFC3 RFC5 RNF113A RNGTT RNPC3 RPA1 RPA2 RPA3 RPAP1 RPL10A RPL11 RPL12 RPL13 RPL13A RPL14 RPL15 RPL17 RPL18 RPL18A RPL19 RPL23 RPL23A RPL24 RPL26 RPL27 RPL27A RPL3 RPL30 RPL31 RPL32 RPL34 RPL35 RPL36 RPL37 RPL37A RPL38 RPL4 RPL5 RPL6 RPL7 RPL7A RPL8 RPLP0 RPLP1 RPLP2 RPP14 RPP21 RPS11 RPS12 RPS13 RPS14 RPS15 RPS15A RPS16 RPS18 RPS19 RPS2 RPS20 RPS23 RPS24 RPS25 RPS27A RPS28 RPS29 RPS3 RPS4X RPS5 RPS6 RPS7 RPS8 RPS9 RPSA RRM1 RRM2 RRN3 RRP12 RRS1 RSL1D1 RSL24D1 RUVBL1 RUVBL2 SACM1L SAE1 SAP18 SAP30BP SART1 SART3 SBDS SBNO1 SCAP SDE2 SEC13 SEC61A1 SEH1L SENP6 SF1 SF3A1 SF3A2 SF3A3 SF3B1 SF3B2 SF3B3 SF3B4 SF3B5 SF3B6 SFPQ SKP1 SLC39A7 SLU7 SMC1A SMC2 SMC3 SMC4 SMU1 SNAPC1 SNAPC2 SNAPC3 SNAPC5 SNRNP200 SNRNP25 SNRNP27 SNRNP35 SNRNP70 SNRPA1 SNRPB SNRPD1 SNRPD2 SNRPD3 SNRPE SNRPF SNRPG SNUPN SNW1 SOD1 SPC24 SPC25 SPDL1 SRBD1 SRP54 SRP72 SRSF1 SRSF2 SRSF3 SRSF7 SS18L2 SSRP1 SSU72 STX5 SUPT16H SUPT5H SUPT6H SYMPK TAF1C TAF6 TANGO6 TARS1 TBCB TBL3 TCP1 THOC2 THOC3 THOC5 TICRR TIMELESS TIMM10 TINF2 TNPO3 TOMM22 TOMM40 TONSL TOP2A TOP3A TOPBP1 TPR TRAPPC1 TRAPPC3 TRAPPC4 TRAPPC8 TRIAP1 TRMT112 TRNT1 TRRAP TSG101 TSR1 TSR2 TTC27 TUBB TUBG1 TUBGCP2 TUBGCP3 TUT1 TXNL4A U2AF2 UBA1 UBA52 UBE2I UBE2M UBE2N UBL5 UBR4 UBTF UGT1A6 UPF1 UPF2 URB1 URI1 USP39 USP5 USPL1 UTP15 UTP20 UXT VARS1 VCP VPS25 VPS28 WARS1 WDR12 WDR18 WDR3 WDR33 WDR43 WDR55 WDR70 WDR74 WDR75 WDR77 WDR82 WEE1 XAB2 XPO1 XRCC6 YARS1 YKT6 YRDC ZBTB11 ZMAT2 ZNF207 ZNF830 ZNHIT2 ZPR1

Column: Table_1.xlsx-Sheet1-sTable_1_Cell_senescence_regulator_genes_in_CellAge
Caption: cancer tissues using the gene expression data from TCGA database ( Figure 2A ; **Supplementary Table 1**)  Click here for additional data file
Genes (277): AAK1 ABI3 ACLY ADCK5 AGT AKR1B1 AKT1 ALOX15B AR ARPC1B ASF1A ASPH ATF7IP ATM AURKA AXL BAG3 BCL6 BHLHE40 BLK BLVRA BMI1 BRAF BRCA1 BRD7 BTG3 CAV1 CAVIN1 CBX7 CBX8 CCN1 CCND1 CDK1 CDK18 CDK2AP1 CDK4 CDK6 CDKN1A CDKN1B CDKN1C CDKN2A CDKN2AIP CDKN2B CEBPB CENPA CHEK1 CIP2A CKB CPEB1 CSNK1A1 CSNK2A1 CTNNAL1 CXCL1 CXCL8 DDB2 DEK DGCR8 DHCR24 DHX9 DLX2 DPY30 DUSP16 DUSP3 E2F1 EHF ENDOG EPHA3 ERRFI1 ETS1 ETS2 EWSR1 EZH2 FASTK FBXO31 FOS FOXM1 FOXO3 FXR1 G6PD GAPDH GATA4 GKN1 GLB1 GNG11 GRK6 HDAC1 HDAC4 HEPACAM HIVEP1 HJURP HK3 HMGB1 HRAS HSPA5 HSPB2 ID1 ID4 IFNG IGFBP1 IGFBP3 IGFBP5 IGFBP6 IL1A ING1 ING2 IRF3 IRF5 IRF7 ITGB4 ITPK1 ITPKB ITSN2 KCNJ12 KDM4A KDM5B KL KSR2 LATS1 LEO1 LGALS3 LIMA1 LIMK1 MAD2L1 MAGEA2 MAGOH MAGOHB MAP2K1 MAP2K2 MAP2K3 MAP2K6 MAP2K7 MAP3K6 MAP3K7 MAP4K1 MAPK12 MAPK14 MAPKAPK5 MARCHF5 MAST1 MATK MCL1 MCRS1 MDH1 MECP2 MMP9 MOB3A MORC3 MVK MXD4 MYC MYLK NADK NANOG NDRG1 NEK1 NEK4 NEK6 NFE2L2 NINJ1 NOTCH3 NOX4 NR2E1 NTN4 NUAK1 OTX2 P3H1 PAK4 PATZ1 PBRM1 PCGF2 PDCD10 PDIK1L PDPK1 PDZD2 PEBP1 PEX19 PIAS4 PIK3C2A PIK3R5 PIM1 PKM PLA2R1 PML PMVK PNPT1 POT1 POU5F1 PPM1B PPM1D PRKCD PRKCH PRMT6 PROX1 PRPF19 PSMB5 PSMD14 PTTG1 RAD21 RAF1 RB1 RBP2 RBX1 RNASEL RPS6KA6 RSL1D1 RUNX1 RUVBL2 SELENOH SENP1 SENP2 SENP7 SERPINE1 SFN SGK1 SIK1 SIN3B SIRT1 SIRT6 SIX1 SLC13A3 SLC16A7 SMARCA4 SMARCB1 SMG1 SMURF2 SNAI1 SOCS1 SOD1 SORBS2 SOX2 SOX5 SP1 SPIN1 SPOP SRC SREBF1 SRSF1 STAT5B STK32C STK40 SUPT5H SYK TACC3 TBX2 TERF2 TERT TFAP4 TFDP1 TGFB1I1 TLR3 TMSB4X TNFSF13 TNFSF15 TOP1 TP53 TP63 TPR TRIM28 TRPM8 TXN TXNIP TYK2 UBTD1 USP1 VEGFA VENTX WNT16 WNT2 WRN WT1 WWP1 XAF1 YAP1 YPEL3 ZFP36 ZMAT3 ZNF148
